Paper: PMC5976863
Source: Rummagene, which extracts columns of genes from supplementary tables. Genes are given as human symbols even where the study used another organism, and not in the table's order.

Column: Table_1.DOCX-0-Target
Caption: purchased from EFEBIO (Shanghai, China11), and their structural information is shown in Supplementary Figure **S1**  Click here for additional data file
Genes (15): AKT1, DPP4, EGFR, ESR1, FGFR2, IGF1R, JUN, MEN1, MMP12, MMP2, MTOR, NR1I2, NUAK1, STAT3, TP53

Column: Table_1.DOCX-0-Target_1
Caption: purchased from EFEBIO (Shanghai, China11), and their structural information is shown in Supplementary Figure **S1**  Click here for additional data file
Genes (19): ABL1, ACE2, CPT1C, EZH2, HDAC1, HDAC4, HDAC7, IL17A, NEDD8, NR3C1, PDCD4, PPARA, PPARD, PPARG, PTEN, SGK1, STK25, TF, TPO

Column: Table_1.DOCX-0-Target_2
Caption: purchased from EFEBIO (Shanghai, China11), and their structural information is shown in Supplementary Figure **S1**  Click here for additional data file
Genes (19): BRD4, CCL2, CCL3, CCR9, CYGB, GDF2, HIF1A, MECP2, NISCH, PAK1, RHOA, RORC, SMAD2, SMAD4, SMPD1, STAT1, TGM2, VDR, VHL

Column: Table_1.DOCX-6-Target
Caption: purchased from EFEBIO (Shanghai, China11), and their structural information is shown in Supplementary Figure **S1**  Click here for additional data file
Genes (10): ACE2, AKT1, BRD4, CCL2, CCL3, CYGB, DPP4, EGFR, EZH2, SMPD1

Column: Table_1.DOCX-6-Target_1
Caption: purchased from EFEBIO (Shanghai, China11), and their structural information is shown in Supplementary Figure **S1**  Click here for additional data file
Genes (10): FGFR2, HBEGF, HDAC1, HDAC4, HIF1A, IGF1R, IL17A, JUN, MECP2, MMP12

Column: Table_1.DOCX-6-Target_2
Caption: purchased from EFEBIO (Shanghai, China11), and their structural information is shown in Supplementary Figure **S1**  Click here for additional data file
Genes (10): MMP2, MTOR, NEDD8, NR1I2, PDCD4, PPARA, PPARD, PPARG, PTEN, TP53

Column: Table_1.DOCX-6-Target_3
Caption: purchased from EFEBIO (Shanghai, China11), and their structural information is shown in Supplementary Figure **S1**  Click here for additional data file
Genes (9): RHOA, SMAD2, SMAD4, STAT1, STAT3, TF, TPO, VDR, VHL

Column: Table_1.DOCX-7-Target_name
Caption: purchased from EFEBIO (Shanghai, China11), and their structural information is shown in Supplementary Figure **S1**  Click here for additional data file
Genes (23): ACE2, AKT1, CCL2, CCR9, EGFR, FGFR2, HDAC1, HIF1A, IGF1R, JUN, MMP2, NEDD8, PPARA, PPARG, PTEN, SGK1, SMAD2, SMAD4, STAT1, STAT3, TGM2, VDR, VHL
